Gene lists read by software from the paper's tables and supplementary files (Rummagene). Names were converted to human gene symbols, whatever the organism studied; row order is not kept.

Genes (9): FLT1, FZD4, SEC14L1, A2M, NPDC1, ROBO4, DEPP1, LDB2, TJP1
Column: 41598_2025_12661_MOESM1_ESM.pdf-119-Unnamed_0

Genes (11): SEC14L1, FZD4, STXBP6, DEPP1, FLT1, ROBO4, TXNIP, NPDC1, TJP1, A2M, LDB2
Column: 41598_2025_12661_MOESM1_ESM.pdf-119-Unnamed_4

Genes (8): KDR, NRP1, PCDH17, LEPR, RAPGEF5, CALD1, HES1, JCAD
Column: 41598_2025_12661_MOESM1_ESM.pdf-120-Unnamed_0

Genes (11): MARCKS, IL33R, RAPGEF5, PCDH17, BST2, JCAD, LEPR, CALD1, KDR, HES1, NRP1
Column: 41598_2025_12661_MOESM1_ESM.pdf-120-Unnamed_4

Genes (11): CNN3, GPX3, MT1M, PPFIBP1, ENG, KLF9, CTNND1, NOTCH4, SHANK3, IGFBP7, ACE
Column: 41598_2025_12661_MOESM1_ESM.pdf-121-Unnamed_0; 41598_2025_12661_MOESM1_ESM.pdf-121-Unnamed_4

Genes (10): COL4A1, TGFBR3, PRX, FOXF1, RRAS, UACA, EFNB2, COL4A2, TBX2, GIMAP8
Column: 41598_2025_12661_MOESM1_ESM.pdf-122-Unnamed_0

Genes (11): UACA, TGFBR3, TBX2, EFNB2, COL4A2, GIMAP8, FOXF1, RRAS, COL4A1, PRX, QKI
Column: 41598_2025_12661_MOESM1_ESM.pdf-122-Unnamed_4

Genes (8): TGFBR2, SH2D3C, PODXL, TSPAN12, MYO6, RAB11A, PRKCE, ITGA6
Column: 41598_2025_12661_MOESM1_ESM.pdf-123-Unnamed_0

Genes (11): PODXL, SH2D3C, RALA, ITGA6, MYO6, PRKCE, TSPAN12, ID3, KCTD12, RAB11A, TGFBR2
Column: 41598_2025_12661_MOESM1_ESM.pdf-123-Unnamed_5

Genes (8): NOSTRIN, KLF7, FAM107A, HIF3A, PRICKLE2, PAPSS2, RBMS2, EXPH5
Column: 41598_2025_12661_MOESM1_ESM.pdf-124-Unnamed_0; 41598_2025_12661_MOESM1_ESM.pdf-124-Unnamed_4

Genes (10): KANK3, LHFPL6, FAXDC2, FRY, BCAM, WARS1, ADGRL4, SH3D19, ECSCR, DAAM1
Column: 41598_2025_12661_MOESM1_ESM.pdf-125-Unnamed_0

Genes (11): TGM2, WARS1, ECSCR, DAAM1, LHFPL6, SH3D19, ADGRL4, FRY, FAXDC2, BCAM, KANK3
Column: 41598_2025_12661_MOESM1_ESM.pdf-125-Unnamed_4

Genes (11): ICAM2, INMT, CX3CL1, RDX, AFDN, XAF1, PIK3C2A, CD59, HEY1, SOSTDC1, KCTD3
Column: 41598_2025_12661_MOESM1_ESM.pdf-126-Unnamed_0; 41598_2025_12661_MOESM1_ESM.pdf-126-Unnamed_5

Genes (8): MRTFB, JAM2, LMO2, FNBP1L, STOM, S1PR1, TEK, SYNE1
Column: 41598_2025_12661_MOESM1_ESM.pdf-127-Unnamed_0

Genes (10): TEK, FNBP1L, S1PR1, MRTFB, LMO2, STOM, ETS2, JAM2, THBD, SYNE1
Column: 41598_2025_12661_MOESM1_ESM.pdf-127-Unnamed_4

Genes (9): CRIP2, PREX2, OCLN, WWTR1, NPR3, IL33, GIMAP6, ANXA3, IL6ST
Column: 41598_2025_12661_MOESM1_ESM.pdf-128-Unnamed_0

Genes (10): WWTR1, ZBTB20, NPR3, CRIP2, OCLN, GIMAP6, IL6ST, PREX2, ANXA3, IL33
Column: 41598_2025_12661_MOESM1_ESM.pdf-128-Unnamed_4

Genes (9): GIMAP4, CASKIN2, PTTG1IP, NFIA, GALNT18, NCKAP1, CCDC68, PHACTR4, FRYL
Column: 41598_2025_12661_MOESM1_ESM.pdf-129-Unnamed_0

Genes (11): CLIC4, GALNT18, NFIA, CCDC68, GIMAP4, CASKIN2, FRYL, PHACTR4, FKBP1A, PTTG1IP, NCKAP1
Column: 41598_2025_12661_MOESM1_ESM.pdf-129-Unnamed_4

Genes (9): PLK2, MAOA, MYLK, CCN2, CCND1, PHACTR2, MACF1, ITGA3, LIMS2
Column: 41598_2025_12661_MOESM1_ESM.pdf-130-Unnamed_0

Genes (11): KLF4, CCND1, LIMS2, MAOA, MYLK, PHACTR2, FERMT2, MACF1, PLK2, CCN2, ITGA3
Column: 41598_2025_12661_MOESM1_ESM.pdf-130-Unnamed_5

Genes (9): KIAA1217, RASIP1, CYYR1, PTPRM, DACH1, TSPAN7, TIE1, ZBTB16, HEG1
Column: 41598_2025_12661_MOESM1_ESM.pdf-131-Unnamed_0

Genes (10): RASIP1, DPYSL2, TIE1, ZBTB16, KIAA1217, HEG1, DACH1, CYYR1, PTPRM, TSPAN7
Column: 41598_2025_12661_MOESM1_ESM.pdf-131-Unnamed_4

Genes (8): TPM1, NUMB, PALMD, SMAD6, TMEM47, CTNNAL1, ELK3, CLEC3B
Column: 41598_2025_12661_MOESM1_ESM.pdf-132-Unnamed_0

Genes (11): TMEM47, TPM1, NUMB, CTNNAL1, PALMD, PON2, LEPROT, CLEC3B, VAT1, ELK3, SMAD6
Column: 41598_2025_12661_MOESM1_ESM.pdf-132-Unnamed_4

Genes (8): CRYBG3, PLXND1, LIMA1, MBNL2, ZEB1, STARD3, AFF3, ERG
Column: 41598_2025_12661_MOESM1_ESM.pdf-133-Unnamed_0

Genes (10): AFF3, LIMA1, SERINC3, FNIP2, PLXND1, ZEB1, ERG, CRYBG3, MBNL2, STARD3
Column: 41598_2025_12661_MOESM1_ESM.pdf-133-Unnamed_4

Genes (9): MEIS1, ADRB1, EFNB1, LAMB2, PDLIM1, BTBD3, PLSCR4, CDKN1C, ZBTB38
Column: 41598_2025_12661_MOESM1_ESM.pdf-134-Unnamed_0

Genes (11): LAMB2, PDLIM1, ADRB1, MEIS1, CDKN1C, PARP14, ZBTB38, LTC4S, EFNB1, PLSCR4, BTBD3
Column: 41598_2025_12661_MOESM1_ESM.pdf-134-Unnamed_5

Genes (8): RSRP1, DIPK2B, TNS2, SLC14A1, DOCK4, PIK3R3, GIMAP7, S100A16
Column: 41598_2025_12661_MOESM1_ESM.pdf-135-Unnamed_0; 41598_2025_12661_MOESM1_ESM.pdf-135-Unnamed_4

Genes (10): MBOAT2, PHLDB1, MYCT1, FXYD6, SIPA1L2, DPYSL3, TSPAN15, ITGB1, PDE1C, CD46
Column: 41598_2025_12661_MOESM1_ESM.pdf-136-2; 41598_2025_12661_MOESM1_ESM.pdf-136-2_1

Genes (9): IGF1R, APOL3, PTPRG, TINAGL1, DGKH, MYZAP, COX7A1, WWC3, NKTR
Column: 41598_2025_12661_MOESM1_ESM.pdf-137-A

Genes (11): NKTR, PTPRG, TINAGL1, MYZAP, TMOD3, COX7A1, IGF1R, APOL3, WWC3, DGKH, GATA2
Column: 41598_2025_12661_MOESM1_ESM.pdf-137-A_1

Genes (7): AFAP1L1, PRPSAP1, INPP1, HMBOX1, PLS3, TRIM56, NEDD9
Column: 41598_2025_12661_MOESM1_ESM.pdf-138-Unnamed_0

Genes (11): INPP1, CEBPD, HMBOX1, PRPSAP1, SYNE2, PLS3, VAMP3, TRIM56, AFAP1L1, GNAQ, NEDD9
Column: 41598_2025_12661_MOESM1_ESM.pdf-138-Unnamed_4

Genes (9): EPN2, SOX18, MMRN2, STARD13, HDAC7, MYO1C, VCL, AFF1, DDX17
Column: 41598_2025_12661_MOESM1_ESM.pdf-139-Unnamed_0

Genes (11): MYO1C, SOX18, DDX17, ARRDC2, HDAC7, AFF1, VCL, RHOB, STARD13, MMRN2, EPN2
Column: 41598_2025_12661_MOESM1_ESM.pdf-139-Unnamed_4

Genes (7): RPS6KA2, HIPK2, DOCK6, GIMAP1, ECE1, ROCK2, PAWR
Column: 41598_2025_12661_MOESM1_ESM.pdf-140-Unnamed_0

Genes (10): KLF2, MEF2A, RPS6KA2, DDX3Y, ECE1, GIMAP1, PAWR, HIPK2, ROCK2, DOCK6
Column: 41598_2025_12661_MOESM1_ESM.pdf-140-Unnamed_5

Genes (9): PXN, SLFN5, SLC44A2, JAM3, DLC1, S100A13, GARRE1, C1orf115, NRN1
Column: 41598_2025_12661_MOESM1_ESM.pdf-141-Unnamed_0

Genes (11): RHOC, TPST2, GARRE1, DLC1, PXN, SLFN5, JAM3, SLC44A2, C1orf115, NRN1, S100A13
Column: 41598_2025_12661_MOESM1_ESM.pdf-141-Unnamed_5

Genes (11): SELENOP, TAMALIN, MXRA7, TMEM123, ACSL3, ITM2A, CCDC50, RNASE1, NCOA3, BTN3A2, TSC22D1
Column: 41598_2025_12661_MOESM1_ESM.pdf-142-Unnamed_4

Genes (10): PCMTD1, BRI3, CYB5A, SGK1, HSPA1B, SOX4, DCN, RBMS1, ETS1, FCGRT
Column: 41598_2025_12661_MOESM1_ESM.pdf-143-Unnamed_2

Genes (6): MFAP4, LUM, COL1A2, PTGDS, RARRES2, FBLN1
Column: 41598_2025_12661_MOESM1_ESM.pdf-144-Unnamed_0

Genes (11): FBLN1, FN1, COL1A2, CFD, MGP, IGFBP7, LUM, RARRES2, MFAP4, PTGDS, A2M
Column: 41598_2025_12661_MOESM1_ESM.pdf-144-Unnamed_4

Genes (7): COL3A1, BGN, TAGLN, C7, PLAC9, COL1A1, ADH1B
Column: 41598_2025_12661_MOESM1_ESM.pdf-145-Unnamed_0

Genes (11): ADH1B, BGN, PLAC9, TIMP1, CALD1, TIMP3, COL3A1, C7, COL1A1, SPARCL1, TAGLN
Column: 41598_2025_12661_MOESM1_ESM.pdf-145-Unnamed_4

Genes (8): CCDC80, COL6A2, NBL1, C1S, SCN7A, FMO2, C1R, MMP2
Column: 41598_2025_12661_MOESM1_ESM.pdf-146-Unnamed_0

Genes (11): NBL1, CCN2, MMP2, SPARC, SCN7A, CCDC80, C1R, SERPING1, COL6A2, FMO2, C1S
Column: 41598_2025_12661_MOESM1_ESM.pdf-146-Unnamed_4

Genes (10): AEBP1, COL6A3, POLR3G, TPM2, IGFBP6, PRELP, LTBP4, SOD3, IGFBP5, LTBP2
Column: 41598_2025_12661_MOESM1_ESM.pdf-147-Unnamed_0

Genes (11): LTBP2, AEBP1, INMT, TPM2, C3, PRELP, COL6A3, SOD3, IGFBP5, LTBP4, IGFBP6
Column: 41598_2025_12661_MOESM1_ESM.pdf-147-Unnamed_4

Genes (6): LIMCH1, ABI3BP, CFH, NR2F1, TCF21, C11orf96
Column: 41598_2025_12661_MOESM1_ESM.pdf-148-Unnamed_0

Genes (10): TCF21, CFH, LIMCH1, GSN, SERPINF1, NR2F1, C11orf96, DST, SELENOP, ABI3BP
Column: 41598_2025_12661_MOESM1_ESM.pdf-148-Unnamed_4

Genes (7): COL6A1, MYH10, ITGBL1, NNMT, FXYD1, GPC3, ELN
Column: 41598_2025_12661_MOESM1_ESM.pdf-149-Unnamed_0

Genes (11): ELN, MYH10, GPC3, CLU, NNMT, FHL1, ITGBL1, PMP22, GPX3, FXYD1, COL6A1
Column: 41598_2025_12661_MOESM1_ESM.pdf-149-Unnamed_4

Genes (6): SFRP4, MYL9, PALLD, CCN1, ACTA2, DKK3
Column: 41598_2025_12661_MOESM1_ESM.pdf-150-Unnamed_0

Genes (10): TGM2, ADIRF, SFRP4, IFITM3, ACTA2, DKK3, MYL9, PALLD, CCN1, TPM1
Column: 41598_2025_12661_MOESM1_ESM.pdf-150-Unnamed_4

Genes (9): PLEKHH2, ABCA8, FBLN5, FSTL1, RARRES1, SELENOM, SLIT2, LRP11, LTBP1
Column: 41598_2025_12661_MOESM1_ESM.pdf-151-Unnamed_0

Genes (11): LTBP1, SELENOM, PLEKHH2, ABCA8, FBLN5, RARRES1, ALDH1A1, LRP1, FSTL1, TIMP2, SLIT2
Column: 41598_2025_12661_MOESM1_ESM.pdf-151-Unnamed_4

Genes (9): PDGFRA, APOD, ANGPT1, CHRDL1, CDH11, CPE, PCOLCE, MXRA8, CYBRD1
Column: 41598_2025_12661_MOESM1_ESM.pdf-152-Unnamed_0

Genes (11): CHRDL1, ANGPT1, CYBRD1, APOD, MXRA8, PDGFRA, PCOLCE, CSRP1, SPTBN1, CPE, CDH11
Column: 41598_2025_12661_MOESM1_ESM.pdf-152-Unnamed_4

Genes (7): PLPP3, OGN, CRYAB, LMCD1, MYLK, NR2F2, NPNT
Column: 41598_2025_12661_MOESM1_ESM.pdf-153-Unnamed_0

Genes (11): OGN, NUPR1, NR2F2, NFIB, TSC22D1, PTMS, CRYAB, PLPP3, LMCD1, NPNT, MYLK
Column: 41598_2025_12661_MOESM1_ESM.pdf-153-Unnamed_5

Genes (8): TSPAN8, AOC3, SLIT3, DPT, PDGFRB, COL8A1, ASPN, ANTXR1
Column: 41598_2025_12661_MOESM1_ESM.pdf-154-Unnamed_0

Genes (11): PDGFRB, TSPAN8, SLIT3, AOC3, DPT, ANTXR1, TCF4, ZNF106, ASPN, COL8A1, LHFPL6
Column: 41598_2025_12661_MOESM1_ESM.pdf-154-Unnamed_4

Genes (11): PLXDC2, CCN5, NFIA, VCAN, UACA, LBH, CES1, THY1, VGLL3, FIBIN, AKAP12
Column: 41598_2025_12661_MOESM1_ESM.pdf-155-Unnamed_4

Genes (9): PDE5A, LAMA4, PRRX1, OLFML3, COL5A2, CAVIN3, VEGFD, FGF7, SSPN
Column: 41598_2025_12661_MOESM1_ESM.pdf-156-Unnamed_0

Genes (11): PRRX1, CAVIN3, LAMA4, SSPN, PDE5A, OLFML3, VEGFD, COL4A2, FGF7, COL5A2, COL4A1
Column: 41598_2025_12661_MOESM1_ESM.pdf-156-Unnamed_4

Genes (10): KANK2, FBN1, EMILIN1, LGALS12, TFPI, DDR2, MFGE8, MDK, RBMS3, TNXB
Column: 41598_2025_12661_MOESM1_ESM.pdf-157-Unnamed_0

Genes (11): KANK2, EMP1, DDR2, TFPI, RBMS3, EMILIN1, LGALS1, MFGE8, MDK, FBN1, TNXB
Column: 41598_2025_12661_MOESM1_ESM.pdf-157-Unnamed_5

Genes (7): PLTP, SLC40A1, MAMDC2, GUCY1A2, COL14A1, FBLN2, PODN
Column: 41598_2025_12661_MOESM1_ESM.pdf-158-Unnamed_0

Genes (10): SLC40A1, MAMDC2, S100A13, COL14A1, GUCY1A2, PODN, ADAMTS1, PLTP, COX7A1, FBLN2
Column: 41598_2025_12661_MOESM1_ESM.pdf-158-Unnamed_4

Genes (9): ECRG4, ABCA6, ETV1, EFEMP1, LAMB1, GSTM3, SPON1, SPRY1, EDNRA
Column: 41598_2025_12661_MOESM1_ESM.pdf-159-Unnamed_0

Genes (11): EDNRA, ABCA6, CRIM1, SH3D19, EFEMP1, ETV1, LAMB1, SPON1, ECRG4, SPRY1, GSTM3
Column: 41598_2025_12661_MOESM1_ESM.pdf-159-Unnamed_4

Genes (6): LSAMP, RND3, GAS6, ITGA8, GPM6B, CRISPLD2
Column: 41598_2025_12661_MOESM1_ESM.pdf-160-Unnamed_0

Genes (10): CRISPLD2, ITGA8, CNN3, RND3, LSAMP, GAS6, NRP1, DEPP1, CAVIN1, GPM6B
Column: 41598_2025_12661_MOESM1_ESM.pdf-160-Unnamed_4

Genes (7): MRC2, LAMA2, NFIX, PBX1, COL5A1, SVEP1, CTSK
Column: 41598_2025_12661_MOESM1_ESM.pdf-161-Unnamed_0

Genes (11): PLS3, MRC2, SVEP1, IL1R1, PPIC, CTSK, COL5A1, TCEAL4, NFIX, LAMA2, PBX1
Column: 41598_2025_12661_MOESM1_ESM.pdf-161-Unnamed_4

Genes (7): CTSF, TNS1, KITLG, BMP5, PDLIM2, FMO3, ISLR
Column: 41598_2025_12661_MOESM1_ESM.pdf-162-Unnamed_0

Genes (11): CTSF, ISLR, KITLG, FMO3, MT1M, CAV1, TSPAN4, BMP5, TNS1, MXRA7, PDLIM2
Column: 41598_2025_12661_MOESM1_ESM.pdf-162-Unnamed_4

Genes (8): ANO6, EFEMP2, CXCL12, NEXN, TMEM98, PDLIM3, TBX21, ITGA11
Column: 41598_2025_12661_MOESM1_ESM.pdf-163-Unnamed_0

Genes (11): ITGA1, EFEMP2, TBX2, ANO6, NEXN, EPB41L2, PDLIM3, TMEM98, CXCL12, COLEC12, PLSCR4
Column: 41598_2025_12661_MOESM1_ESM.pdf-163-Unnamed_4

Genes (7): ABCC9, AOPEP, HTRA3, ECM2, TMT1A, FRZB, THBS2
Column: 41598_2025_12661_MOESM1_ESM.pdf-164-Unnamed_0

Genes (10): ECM2, ABCC9, PKIG, FILIP1L, FRZB, AOPEP, PPFIBP1, THBS2, HTRA3, TMT1A
Column: 41598_2025_12661_MOESM1_ESM.pdf-164-Unnamed_4

Genes (10): ROBO2, HTRA1, GSTM5, PRKG1, RRAS, HMCN1, SGCA, GAS1, HSPB6, ENAH
Column: 41598_2025_12661_MOESM1_ESM.pdf-165-Unnamed_0

Genes (11): ROBO2, SGCA, RRAS, HSPB6, GAS1, BEX3, PRKG1, HTRA1, HMCN1, GSTM5, ENAH
Column: 41598_2025_12661_MOESM1_ESM.pdf-165-Unnamed_4

Genes (8): MOXD1, CLEC11A, MMP23B, FGFR4, HGF, LAMC1, C1QTNF7, MAP3K20
Column: 41598_2025_12661_MOESM1_ESM.pdf-166-Unnamed_0

Genes (10): MOXD1, C1QTNF7, FGFR4, MAP3K20, LIMA1, HGF, CLEC11A, DPYSL3, MMP23B, LAMC1
Column: 41598_2025_12661_MOESM1_ESM.pdf-166-Unnamed_4

Genes (7): PTCH1, CCBE1, FZD1, CSRP2, LTBP3, MSRB3, NID1
Column: 41598_2025_12661_MOESM1_ESM.pdf-167-A2

Genes (11): FZD1, TMEM47, LTBP3, FXYD6, NID1, CCBE1, NDRG2, RAPGEF5, CSRP2, PTCH1, MSRB3
Column: 41598_2025_12661_MOESM1_ESM.pdf-167-A

Genes (9): NDN, FEZ1, FMOD, RUNX1T1, PLEKHA5, ITIH5, CYGB, GUCY1A1, SGCE
Column: 41598_2025_12661_MOESM1_ESM.pdf-168-Unnamed_0

Genes (10): FERMT2, NDN, SGCE, FEZ1, CYGB, FMOD, RUNX1T1, ITIH5, PLEKHA5, GUCY1A1
Column: 41598_2025_12661_MOESM1_ESM.pdf-168-Unnamed_4

Genes (8): FGFR1, PIEZO2, EDIL3, TMEM119, ZNF503, LOX, BICC1, GNG12
Column: 41598_2025_12661_MOESM1_ESM.pdf-169-Unnamed_0

Genes (10): BICC1, RAB34, DOCK4, GNG12, PIEZO2, FGFR1, TMEM119, ZNF503, EDIL3, LOX
Column: 41598_2025_12661_MOESM1_ESM.pdf-169-Unnamed_4

Genes (10): COL16A1, BDH2, HSPG2, GXYLT2, ZCCHC24, F10, FKBP10, TGFB1I1, TCAF1, YAP1
Column: 41598_2025_12661_MOESM1_ESM.pdf-170-Unnamed_0

Genes (11): TGFB1I1, ZCCHC24, TCAF1, HSPG2, BDH2, FKBP10, LAMB2, COL16A1, GXYLT2, YAP1, F10
Column: 41598_2025_12661_MOESM1_ESM.pdf-170-Unnamed_5

Genes (11): LOXL1, RCN3, GLT8D2, FAT4, RERG, OLFML1, NEGR1, SGCB, PKD2, RBP1, SDC2
Column: 41598_2025_12661_MOESM1_ESM.pdf-171-Unnamed_0; 41598_2025_12661_MOESM1_ESM.pdf-171-Unnamed_4

Genes (7): GPX8, ZNF704, RBFOX2, ROBO1, PLPP1, POGLUT3, ST3GAL4
Column: 41598_2025_12661_MOESM1_ESM.pdf-172-Unnamed_0

Genes (10): TMEM204, RBFOX2, ZNF704, NPDC1, ROBO1, TNS2, GPX8, PLPP1, ST3GAL4, POGLUT3
Column: 41598_2025_12661_MOESM1_ESM.pdf-172-Unnamed_4

Genes (11): PDK4, TCEAL9, NFIC, ROCK2, CHN1, GAS7, ADAM9, APP, LIFR, GOLIM4, TJP1
Column: 41598_2025_12661_MOESM1_ESM.pdf-173-Unnamed_4

Genes (11): CAV2, SCARB2, RASD1, ZBTB20, EMP2, VCL, DPYSL2, RTL8C, CD302, CKB, CLIC4
Column: 41598_2025_12661_MOESM1_ESM.pdf-174-1

Genes (9): MACF1, SERPINH1, AAMDC, SLC44A1, GEM, EPHX1, USP53, NCKAP1, LPP
Column: 41598_2025_12661_MOESM1_ESM.pdf-175-Unnamed_2

Genes (11): IL6ST, CALU, CRTAP, CD63, VAMP5, NUCKS1, CEBPD, LAPTM4A, EVA1B, ITPRIPL2, CST3
Column: 41598_2025_12661_MOESM1_ESM.pdf-176-Unnamed_2

Genes (11): CDKN1C, LEPROT, CCL2, CYB5R3, RAB13, PCYOX1, DSTN, HEG1, MARCKS, ENG, CRIP2
Column: 41598_2025_12661_MOESM1_ESM.pdf-177-Unnamed_2

Genes (10): ARL2, ACTN1, EID1, MBNL2, LGALS3BP, ADH5, KLF9, CD81, RHOBTB3, TACC1
Column: 41598_2025_12661_MOESM1_ESM.pdf-178-Unnamed_2

Genes (11): NHERF2, THBS1, FOXO3, ESD, DAAM1, CD151, HEBP1, ARL1, IGFBP4, TGFBR3, TCIM
Column: 41598_2025_12661_MOESM1_ESM.pdf-179-Unnamed_2

Genes (11): REXO2, GINM1, MSRB2, SLC39A1, SOX4, TMEM43, PEBP1, PIK3R1, ASPH, CD59, DAB2
Column: 41598_2025_12661_MOESM1_ESM.pdf-180-Unnamed_2

Genes (11): NENF, ADD3, PDLIM1, HCFC1R1, ZFHX3, SCPEP1, FAM3C, ITGB1, SPATS2L, MAP4, LMAN1
Column: 41598_2025_12661_MOESM1_ESM.pdf-181-Unnamed_2

Genes (11): KCTD12, KDELR1, PGRMC1, VKORC1, MAFB, YBX3, ALDH2, C12orf57, GOLM2, ZYX, EEA1
Column: 41598_2025_12661_MOESM1_ESM.pdf-182-Unnamed_2

Genes (10): ID3, MAGED2, ANXA6, VEGFB, CTSL, QSOX1, LMO4, ILK, MGST3, PRDX4
Column: 41598_2025_12661_MOESM1_ESM.pdf-183-Unnamed_2

Genes (8): PHACTR2, CHD9, SEC62, ATRAID, CHPT1, DDAH2, SYNE1, GLG1
Column: 41598_2025_12661_MOESM1_ESM.pdf-184-Unnamed_2

Genes (11): RBMS1, CD82, ANXA5, RTN4, RHOC, RRBP1, AHNAK, PLD3, HSBP1, HDLBP, APLP2
Column: 41598_2025_12661_MOESM1_ESM.pdf-185-Unnamed_2

Genes (11): SEC31A, HSPB1, H2AJ, PURA, ZBTB38, TUBB, SERINC1, DAD1, DUT, WASF2, PRDX2
Column: 41598_2025_12661_MOESM1_ESM.pdf-186-Unnamed_2

Genes (10): TLN1, PRNP, RABAC1, TTC3, SELENOW, BNIP3L, TM9SF3, FCGRT, CHMP5, PSAP
Column: 41598_2025_12661_MOESM1_ESM.pdf-187-Unnamed_2

Genes (11): RPS27L, FKBP2, GYPC, GSTP1, LGALS3, PHPT1, ATP5PF, NME3, CAPS, ANXA2, ATP6AP2
Column: 41598_2025_12661_MOESM1_ESM.pdf-188-Unnamed_2

Genes (11): AGR3, TPPP3, CFAP144, CIMIP1, TMEM190, CFAP276, RSPH1, CIMAP3, TSPAN1, CFAP90, SPMIP6
Column: 41598_2025_12661_MOESM1_ESM.pdf-189-Unnamed_0; 41598_2025_12661_MOESM1_ESM.pdf-189-Unnamed_3

Genes (9): CETN2, GSTA1, HOATZ, SNTN, DNAH5, CFAP157, LRRIQ1, MORN2, CIMAP1B
Column: 41598_2025_12661_MOESM1_ESM.pdf-190-Unnamed_0

Genes (10): DNAH5, CETN2, HOATZ, CIMAP1B, SNTN, LRRIQ1, GSTA1, CFAP157, ECRG4, MORN2
Column: 41598_2025_12661_MOESM1_ESM.pdf-190-Unnamed_3

Genes (10): CCDC78, MS4A8, RHAG, PSENEN, CCDC170, AGR2, FXYD3, PIERCE1, DNAH12, DNAAF1
Column: 41598_2025_12661_MOESM1_ESM.pdf-191-Unnamed_0

Genes (11): DNAAF1, MS4A8, CD24, CKB, PSENEN, PIERCE1, DNAH12, AGR2, CCDC170, FXYD3, CCDC78
Column: 41598_2025_12661_MOESM1_ESM.pdf-191-Unnamed_3

Genes (11): CDHR3, CFAP73, TFF3, CAPSL, CHST9, TSPAN19, CLU, DYNLRB2, CIBAR2, RP1, SLC44A4
Column: 41598_2025_12661_MOESM1_ESM.pdf-192-Unnamed_0; 41598_2025_12661_MOESM1_ESM.pdf-192-Unnamed_3

Genes (9): DYNC2H1, EFHC1, ERICH3, TMC5, CYP4B1, SPAG17, CFAP43, IGFBP2, FABP6
Column: 41598_2025_12661_MOESM1_ESM.pdf-193-Unnamed_0

Genes (10): SPAG17, DYNC2H1, TMC5, FABP6, IGFBP2, ERICH3, CES1, EFHC1, CFAP43, CYP4B1
Column: 41598_2025_12661_MOESM1_ESM.pdf-193-Unnamed_3

Genes (9): HYDIN, CLXN, LRRC46, FOXJ1, SAXO2, SMIM22, CFAP70, METRN, CLDN4
Column: 41598_2025_12661_MOESM1_ESM.pdf-194-Unnamed_0

Genes (10): LRRC46, ALDH1A1, CLDN4, HYDIN, CFAP70, FOXJ1, SMIM22, SAXO2, CLXN, METRN
Column: 41598_2025_12661_MOESM1_ESM.pdf-194-Unnamed_4

Genes (11): FAM229B, MORN5, CCDC146, MAPK15, PERP, WDR54, ELF3, CLDN3, STK33, CCDC17, CEP126
Column: 41598_2025_12661_MOESM1_ESM.pdf-195-Unnamed_0; 41598_2025_12661_MOESM1_ESM.pdf-195-Unnamed_3

Genes (11): DNAH6, TMT1A, DNAH11, ALDH3B1, DNAH7, RSPH9, DNALI1, KRT8, FAM216B, ROPN1L, LDLRAD1
Column: 41598_2025_12661_MOESM1_ESM.pdf-196-Unnamed_0; 41598_2025_12661_MOESM1_ESM.pdf-196-Unnamed_3

Genes (11): CFAP95, MRPS31, LRRC23, ZBBX, FTO, SPAG16, KIF21A, C11orf97, SPEF2, CDS1, TMEM231
Column: 41598_2025_12661_MOESM1_ESM.pdf-197-1; 41598_2025_12661_MOESM1_ESM.pdf-197-Unnamed_3

Genes (9): SPATA18, SPAG6, DTHD1, PPIL6, PLPP2, TEKT1, PRR29, WFDC2, ABCA13
Column: 41598_2025_12661_MOESM1_ESM.pdf-198-Unnamed_0

Genes (10): TEKT1, PPIL6, IGFBP5, WFDC2, PLPP2, PRR29, SPATA18, DTHD1, ABCA13, SPAG6
Column: 41598_2025_12661_MOESM1_ESM.pdf-198-Unnamed_3

Genes (9): CD164L2, WDR38, FAM174A, CFAP100, DMKN, KIF9, DNAH9, CFAP53, CTXN1
Column: 41598_2025_12661_MOESM1_ESM.pdf-199-4_1

Genes (10): DMKN, IGFBP7, CD164L2, DNAH9, CFAP53, FAM174A, CFAP100, WDR38, KIF9, CTXN1
Column: 41598_2025_12661_MOESM1_ESM.pdf-199-4_1_1

Genes (10): DNAI4, C22orf15, RFX3, IFT27, CIMIP2B, CFAP263, DNAH10, CFAP54, DRC3, NME5
Column: 41598_2025_12661_MOESM1_ESM.pdf-200-Unnamed_0; 41598_2025_12661_MOESM1_ESM.pdf-200-Unnamed_3

Genes (9): IFT22, MUC15, AK9, DLEC1, CFAP126, RSPH4A, CFAP44, ARMC3, ODAD1
Column: 41598_2025_12661_MOESM1_ESM.pdf-201-Unnamed_0; 41598_2025_12661_MOESM1_ESM.pdf-201-Unnamed_3

Genes (10): RABL2B, FAM81B, NEK5, PTPRF, PROM1, P4HTM, C21orf58, ENKUR, LRRC10B, TUBA4B
Column: 41598_2025_12661_MOESM1_ESM.pdf-202-3_3; 41598_2025_12661_MOESM1_ESM.pdf-202-3_3_1

Genes (8): VWA3A, MOK, BBOF1, CFAP46, OMG, CFAP251, DPCD, DRC12
Column: 41598_2025_12661_MOESM1_ESM.pdf-203-Unnamed_0; 41598_2025_12661_MOESM1_ESM.pdf-203-Unnamed_3

Genes (11): RIIAD1, CLIC6, SPA17, CDHR4, NEK10, HAGHL, ANKUB1, CFAP52, EFCAB10, CCDC74A, MUC4
Column: 41598_2025_12661_MOESM1_ESM.pdf-204-Unnamed_0; 41598_2025_12661_MOESM1_ESM.pdf-204-Unnamed_3

Genes (10): CP, LRTOMT, TEKT2, ALOX15, SLC34A2, IFT38, SPEF1, TCTN1, DZIP3, DRC1
Column: 41598_2025_12661_MOESM1_ESM.pdf-205-Unnamed_0; 41598_2025_12661_MOESM1_ESM.pdf-205-Unnamed_3

Genes (10): ENDOG, TMEM67, STMND1, PDLIM4, TTLL10, CFAP300, GET1, EPCAM, SPATA17, OSCP1
Column: 41598_2025_12661_MOESM1_ESM.pdf-206-Unnamed_0

Genes (11): CFAP300, RGS22, EPCAM, SPATA17, ENDOG, STMND1, GET1, TTLL10, OSCP1, PDLIM4, TMEM67
Column: 41598_2025_12661_MOESM1_ESM.pdf-206-Unnamed_4

Genes (11): CCDC30, FAM227A, CFAP45, DRC9, PRSS12, INTU, IFT43, CFAP91, TUSC3, TSPAN6, NPHP1
Column: 41598_2025_12661_MOESM1_ESM.pdf-207-Unnamed_0; 41598_2025_12661_MOESM1_ESM.pdf-207-Unnamed_4

Genes (10): CFAP210, MNS1, AKAP14, DNAAF4, DYNC2I1, ANKRD66, SPACA9, CFAP47, TMEM232, PLPPR3
Column: 41598_2025_12661_MOESM1_ESM.pdf-208-Unnamed_0

Genes (11): TMEM232, SPACA9, PLPPR3, CFAP210, DYNC2I1, DNAAF4, AKAP14, CSPP1, CFAP47, MNS1, ANKRD66
Column: 41598_2025_12661_MOESM1_ESM.pdf-208-Unnamed_3

Genes (11): FANK1, C6orf118, SCGB2A1, CC2D2A, DYDC2, PIP, CFAP221, IFTAP, DRC8, DCDC2B, UBXN10
Column: 41598_2025_12661_MOESM1_ESM.pdf-209-Unnamed_0; 41598_2025_12661_MOESM1_ESM.pdf-209-Unnamed_3

Genes (10): IFT54, CFAP65, CCDC187, C11orf16, C20orf96, DNAAF3, VSTM2L, NEK11, MAP3K19, PLEKHS1
Column: 41598_2025_12661_MOESM1_ESM.pdf-210-Unnamed_0; 41598_2025_12661_MOESM1_ESM.pdf-210-Unnamed_3

Genes (10): ECT2L, PFN2, SOX2, DNAI3, TSGA10, ODAD2, DSP, SPAG8, C7orf57, PACRG
Column: 41598_2025_12661_MOESM1_ESM.pdf-211-Unnamed_0

Genes (11): DNAI3, PACRG, C7orf57, TSGA10, CCDC80, DSP, SOX2, PFN2, ODAD2, ECT2L, SPAG8
Column: 41598_2025_12661_MOESM1_ESM.pdf-211-Unnamed_3

Genes (11): CPLANE1, IQCK, MAP9, IFT88, FHAD1, CST6, DNAI2, IQUB, DNAL1, ADGB, DNAI7
Column: 41598_2025_12661_MOESM1_ESM.pdf-212-Unnamed_0; 41598_2025_12661_MOESM1_ESM.pdf-212-Unnamed_3

Genes (10): DNAH3, GPR162, IFT172, WDR49, LRRC71, TMC4, STOML3, OSBPL6, MAPK10, B9D1
Column: 41598_2025_12661_MOESM1_ESM.pdf-213-Unnamed_0

Genes (11): STOML3, GPR162, OSBPL6, B9D1, DYNC2LI1, IFT172, WDR49, MAPK10, TMC4, DNAH3, LRRC71
Column: 41598_2025_12661_MOESM1_ESM.pdf-213-Unnamed_3

Genes (8): CFAP299, VWA3B, DCDC1, DNAJB13, CFAP69, DEGS2, RFX2, CFAP74
Column: 41598_2025_12661_MOESM1_ESM.pdf-214-Unnamed_0; 41598_2025_12661_MOESM1_ESM.pdf-214-Unnamed_5

Genes (11): TEX9, AK7, ARFGEF3, DNAI1, DOC2A, DNAH2, C6, PPP1R42, RAB36, CFAP119, CCDC33
Column: 41598_2025_12661_MOESM1_ESM.pdf-215-Unnamed_0; 41598_2025_12661_MOESM1_ESM.pdf-215-Unnamed_3

Genes (10): SPATA33, CCDC191, RUVBL2, CFAP57, METTL27, MAPRE3, C1orf87, PLXNB1, IFT81, DDR1
Column: 41598_2025_12661_MOESM1_ESM.pdf-216-Unnamed_0; 41598_2025_12661_MOESM1_ESM.pdf-216-Unnamed_4

Genes (9): CCDC74B, DRC11, NAT14, MDH1B, SLC22A4, CELSR1, DAW1, FOXA1, ZDHHC1
Column: 41598_2025_12661_MOESM1_ESM.pdf-217-Unnamed_0; 41598_2025_12661_MOESM1_ESM.pdf-217-Unnamed_3

Genes (9): MPDZ, NME7, NBEA, TNFRSF19, CCDC40, NSUN7, CBY1, DZIP1L, PIH1D2
Column: 41598_2025_12661_MOESM1_ESM.pdf-218-Unnamed_0

Genes (10): NBEA, CCDC40, TNFRSF19, CBY1, MPDZ, DZIP1L, PIH1D2, NME7, WLS, NSUN7
Column: 41598_2025_12661_MOESM1_ESM.pdf-218-Unnamed_3

Genes (9): CLMN, SANBR, RIBC1, SLC7A2, STOX1, CCDC180, RHPN1, LRRC34, SPATA6
Column: 41598_2025_12661_MOESM1_ESM.pdf-219-Unnamed_0

Genes (10): CCDC180, STOX1, RHPN1, CLMN, LRRC34, LRP11, SPATA6, SLC7A2, SANBR, RIBC1
Column: 41598_2025_12661_MOESM1_ESM.pdf-219-Unnamed_3

Genes (9): FGF14, GRIN3B, WDR90, SRGAP3, TTC21A, IFT46, CFAP107, TTLL9, MYH14
Column: 41598_2025_12661_MOESM1_ESM.pdf-220-Unnamed_0; 41598_2025_12661_MOESM1_ESM.pdf-220-Unnamed_3

Genes (10): RABL2A, SLITRK6, KCNRG, CCDC181, LRWD1, IFT140, ARMC2, CYP4X1, SAXO4, RPGRIP1L
Column: 41598_2025_12661_MOESM1_ESM.pdf-221-Unnamed_0; 41598_2025_12661_MOESM1_ESM.pdf-221-Unnamed_3

Paper: PMC12284082 (part 2 of 3)
